Paper: PMC8791572 (part 2 of 2)
Source: Rummagene, which extracts columns of genes from supplementary tables. Genes are given as human symbols even where the study used another organism, and not in the table's order.

Column: advancesADV2021005300-suppl3.xlsx-NB4_H3K27ME3-NB4_H3K27ME3
Caption: Click here for additional data file
Genes (46): OVOL2, LHX5, TMEM243, IGFL3, KRT6B, MEIS3, CD40, AFAP1L2, COL4A2, SLC8A2, PRKAG3, ARID3C, GLB1L3, OR2V1, DOCK9, CREB5, HDGFL3, TBX20, RPH3A, USP17L20, PTPRN, C4orf50, COL2A1, HOXB6, PAX2, TBX5, TUBB2B, PLEKHS1, CFAP73, TRIM29, DMBT1, CRX, NRAP, DHRS7C, LGI2, USP17L11, ST8SIA2, PIP, LPA, VSIG2, CRYBA2, EPHA2, NPVF, LGI1, PXN, DSCAML1

Column: advancesADV2021005300-suppl3.xlsx-ASR1_H3K27ME3-NB4_EV-AsR1_H3K27ME3
Caption: Click here for additional data file
Genes (144): MYO5B, KCNMA1, MYH13, ATP2C2, PLEKHS1, COL2A1, MPP2, SPMIP5, POTEM, ARNT2, SCN8A, AFAP1, KCNJ5, MCF2L, RYR3, ZBTB45, LPA, CTCFL, COL4A2, PKHD1, SORBS1, DOCK9, POU2F3, SLC22A23, MPPED1, DCLK1, LEMD1, ADGRF4, PTGIS, STC1, SLC6A17, DNTT, CYP4Z1, CEMIP, GOLGA6A, CYP24A1, SLC22A2, OTOP1, S100A7A, GOLGA6B, FNDC1, MYH4, OAS2, DNAH8, SRRM4, TPRX1, PLCE1, ADAMTS17, BSPH1, GOLGA6L4, GLP1R, NTRK3, DHRS7C, DNAI1, CLIC5, KALRN, GEM, BICDL1, ADAMTSL1, NRAP, FGFR2, ABCC8, PTPRN, CIB4, KCNN1, RPH3A, ROPN1B, NUAK2, PPP1R17, KCNJ15, NECTIN1, KRT71, EFCAB6, IGFBP1, FANK1, ZDHHC11B, AFDN, OR7A17, ARMS2, HELZ2, SEZ6L, ARHGEF12, RHCG, FYB2, FARP1, HOXB9, GOLGA6D, NPY, DMBT1, SPATA31F3, ELAVL4, TMEM132B, MYH2, SPO11, NFASC, TACC2, CFAP54, GRM4, MYT1L, RGS9, STAB2, ABLIM2, ELSPBP1, USP17L18, RAG1, COL6A3, TBX18, DUSP15, LINGO1, CIMIP4, TCHH, CFAP43, B3GALT5, S100A7, PKD1L1, DIP2C, TMC3, CRX, PLEKHG4B, BHLHE41, GLB1L2, NCR2, GRAP2, TMEM98, SRD5A2, SPACA3, CACNG2, MEIS3, TRIM43, EGFLAM, RBFOX3, USP17L11, JHY, COL13A1, TRIO, SFTPC, TBC1D3G, NXPH4, LGI2, NR1H4, USP17L15, MROH2A, TRIM29, RBFOX1

Column: advancesADV2021005300-suppl2.xlsx-NB4-Gene; advancesADV2021005300-suppl2.xlsx-NB4-HGNC
Caption: Click here for additional data file
Genes (9): PTPN1, DNMT3A, ARID1B, ASXL1, IDH1, FLT3, SMC3, TP53, PML

Column: advancesADV2021005300-suppl2.xlsx-AsR1-Gene
Caption: Click here for additional data file
Genes (10): NPM1, ASXL1, WT1, FLT3, PTPN1, SMC3, ARID1B, DNMT3A, PML, RB1

Column: advancesADV2021005300-suppl2.xlsx-AsR1-HGNC
Caption: Click here for additional data file
Genes (9): RB1, PML, ASXL1, NPM1, ARID1B, SMC3, PTPN1, FLT3, DNMT3A

Column: advancesADV2021005300-suppl2.xlsx-UF1-Gene; advancesADV2021005300-suppl2.xlsx-UF1-HGNC
Caption: Click here for additional data file
Genes (17): RARA, PML, RUNX1, DNMT3A, NPM1, RB1, FLT3, ARID1B, SMC3, TP53, WT1, ARID1A, KIT, ASXL1, IDH1, IDH2, PTPN1

Column: advancesADV2021005300-suppl4.xlsx-Matching_Genes_Patient_cellline-Gene; advancesADV2021005300-suppl4.xlsx-Matching_Genes_Patient_cellline-GeneSymbol; advancesADV2021005300-suppl4.xlsx-Matching_Genes_Patient_cellline-Gene_1; advancesADV2021005300-suppl4.xlsx-Matching_Genes_Patient_cellline-GeneSymbol_1; advancesADV2021005300-suppl4.xlsx-Matching_Genes_Patient_cellline-Gene_2
Caption: Click here for additional data file
Genes (364): SH2D1A, DZIP1L, IGLL1, LAT2, RELL1, FKBP10, LPL, AGPAT4, FZD1, ADGRA3, SLC16A9, CYP1B1, SMPDL3B, CDKL5, DCANP1, JHY, USP18, CLIC2, POU4F1, SLCO2A1, LRRC1, C1orf54, ZNF227, FAM110D, CFB, RHOV, ACOT2, PLCL2, DDB2, F2, NCF2, CXCR2, PSTPIP1, MEX3A, CFAP92, SMAD6, ENPP4, ATP8A2, PMP22, GAREM1, CCL5, NETO2, LRFN3, TRIM6, CELF6, ABCA2, SLCO4C1, FCN1, PDZD7, PDLIM2, TRAF5, LTB, ZNF618, PPFIA3, BANK1, IQCE, SSPN, SLC27A6, KBTBD7, VNN2, STOX2, TNNT1, LCT, NEDD4L, EMP1, EPHA1, CCL4, RTN4RL1, ABCA1, ANGPTL6, STK32B, ABHD17C, PRICKLE1, RFESD, IL17RE, QPCT, CLEC4D, ADTRP, TASL, DDX31, FOSL1, TACC2, ARHGAP22, ENC1, S100A9, PTPRF, NLRP11, MT1M, AHNAK, GSDME, PARP12, TERT, FILIP1L, KIRREL3, APCDD1, ITGA2B, CLDN23, DOK2, FZD2, BMI1, SLC15A3, PLEKHA1, ITGB7, CACNA2D4, B3GALT4, NLRC4, SEZ6L2, CCR10, BCL6, ARHGAP9, GRID1, DNPH1, NRN1, MAPT, SPATC1L, FOXD1, GBX2, CEACAM20, HGF, ZC3H12D, G0S2, ANXA9, MDK, PDLIM1, GLIS3, TFEC, SSBP2, MAP7, GABRD, ARVCF, MMP9, LGALS1, KCNMB4, ANXA5, HK3, RAB31, PSRC1, DICER1, AJUBA, CIBAR1, TLR4, DOCK10, LARGE1, DMRT2, LDLRAD4, ZNF239, SUSD3, FAM124A, FAM110B, MYO1B, SERPING1, SLC37A2, NFATC1, KCNH2, CD74, HES1, GRK3, RPP25, FAXDC2, PCOLCE2, ZNF345, CGREF1, FSTL3, NCAM1, ADGRB1, RETN, ANPEP, ZNF485, RRAS2, RET, RNF182, DEPTOR, TRIM38, TMEM45A, GXYLT2, ZNF334, SLC37A3, PTPRN2, CA2, SPATA2, CCDC3, RNASE6, CTHRC1, S100A10, H2AC1, AZU1, ZNF438, TSPAN32, PLPP1, PANK2, JAZF1, S100A8, CKAP4, TSPAN2, IL3RA, ATAD3B, TNFRSF6B, PLAC1, ABCA7, AMIGO1, LRRC43, MCTP1, FAM216B, CDX2, DAND5, SELPLG, PRKAR2B, CCL20, HIPK2, PLA2G4A, FKBP9, CAMSAP2, PROS1, GREB1, EPX, VANGL1, APOBR, RTN2, FGFR1, MEF2C, SORT1, HS3ST3A1, CRACR2A, SIRAL2, PRAME, RAB11FIP4, LILRB2, IGF2BP2, GPR84, UNC5C, CPM, CR1, S100Z, H2AJ, UCHL1, ADAMTS18, SLC44A1, SEMA7A, SPON2, F13A1, SHROOM2, NFIA, MBOAT2, MAL2, UNC79, MAGI3, ADCY3, SUCNR1, MFNG, TNFAIP6, LMTK3, PCDHB11, SLCO3A1, AKAP7, ADA, ECHDC2, PDGFA, SLCO5A1, GRAMD1C, BMPR1A, ADGRG1, PPM1H, NKX2-3, ME3, CD3G, CEP89, TANC1, NOG, TBXA2R, MAP1A, RBIS, ZNF30, SLAMF8, DEFA4, ZSCAN18, WFDC1, PARD6G, GPNMB, FECH, WNT10B, FOXC1, MMP15, CD79B, ZNF248, FBXO4, PTGER2, LAPTM4B, EPB41L3, SYK, OSBPL6, TXLNB, SV2A, MDFIC, STXBP6, CD3D, CHI3L1, HTATIP2, ARHGAP5, EFNB1, EPB41L1, CLC, C3AR1, TNFRSF21, TNFSF4, ADGRL1, PTGER4, GPR132, GTF2IRD1, MMP25, DCBLD2, JUNB, LACC1, TMEM92, PLD4, CAMP, ZP3, SLC1A5, EMP3, ATP6V0D2, FCN2, COLEC11, GLO1, ACSM1, C2, PRG3, CD300LF, FNBP1L, APBB2, PC, SFXN3, RAB27B, TREM1, HIP1, PHKA1, CCND1, ITM2A, ADD2, HAVCR2, CDK14, VASH2, FOXA3, ZDHHC11, B3GNT8, RENBP, EPCIP, FUT1, RGCC, PROSER2, ACSM3, OSBPL3, VIPR1, SLC22A16, NCKIPSD, PLAG1, SLC7A7, LDHC, OCEL1, TNFRSF11B, NRP1, ITGA6, TACSTD2, CEP85L, ANTXR2, PIP5K1B

Column: advancesADV2021005300-suppl4.xlsx-Matching_Genes_Patient_cellline-ID
Caption: Click here for additional data file
Genes (359): SMPDL3B, PIP5K1B, SIRAL2, MAGI3, JUNB, GLO1, TRAF5, PDLIM2, HTATIP2, SSBP2, ZSCAN18, ANTXR2, BMI1, MCTP1, EPB41L3, SLAMF8, DDB2, ZNF334, TACC2, C2, SYK, HK3, KBTBD7, SERPING1, HES1, SV2A, RPP25, GABRD, DOCK10, NETO2, GPNMB, COLEC11, ANPEP, NRN1, DAND5, PLAC1, SLC37A3, ITM2A, S100A10, ADAMTS18, LACC1, NLRP11, SPATA2, EPCIP, MAPT, GRAMD1C, TREM1, CD79B, ABCA2, PARD6G, CCL4, RAB31, HS3ST3A1, ANGPTL6, GPR132, ZNF239, ARHGAP5, NCKIPSD, ZP3, CLIC2, HGF, RGCC, QPCT, LAPTM4B, OSBPL6, FZD1, RETN, LMTK3, PHKA1, DOK2, FOXD1, KCNMB4, ADCY3, TRIM38, ABHD17C, RENBP, CRACR2A, VANGL1, UNC5C, NCF2, ACSM1, FILIP1L, CPM, ADGRL1, FNBP1L, FUT1, HIPK2, FAM110D, NRP1, DNPH1, ITGB7, GLIS3, TANC1, TNNT1, KIRREL3, SUCNR1, AMIGO1, TNFRSF11B, ARVCF, PLPP1, ACOT2, CEACAM20, FZD2, PARP12, JAZF1, LGALS1, PLCL2, LDHC, CEP85L, IL17RE, NFATC1, TACSTD2, VNN2, SLC15A3, WNT10B, TASL, CLC, GRID1, LRRC43, RET, AKAP7, AHNAK, MMP15, CACNA2D4, NFIA, UNC79, B3GNT8, CAMSAP2, PROS1, NCAM1, SEZ6L2, HIP1, ADGRG1, FOXC1, SSPN, TLR4, PC, PTPRF, MFNG, VASH2, PLAG1, MEX3A, EMP1, C1orf54, PLA2G4A, RHOV, ZNF227, SLC7A7, ARHGAP22, DCANP1, ACSM3, H2AC1, LPL, ATP8A2, POU4F1, UCHL1, ANXA5, MAP7, BMPR1A, CYP1B1, CD3D, ENPP4, F2, SH2D1A, FCN1, PTGER4, ZC3H12D, TMEM92, PLEKHA1, EMP3, SLCO3A1, NKX2-3, CLEC4D, RNASE6, ATAD3B, CIBAR1, OCEL1, IGLL1, PSTPIP1, KCNH2, TERT, EPX, PROSER2, CGREF1, LILRB2, H2AJ, GAREM1, CEP89, SLC16A9, PDGFA, SELPLG, SLCO4C1, CCDC3, CR1, AGPAT4, ADA, PCOLCE2, MMP25, PMP22, CTHRC1, TBXA2R, TXLNB, SPATC1L, ADD2, STOX2, GRK3, TNFRSF6B, TNFAIP6, CAMP, FCN2, TMEM45A, SPON2, NLRC4, CD300LF, PLD4, S100Z, IGF2BP2, DCBLD2, DMRT2, PRICKLE1, DEPTOR, CA2, CLDN23, WFDC1, LARGE1, ARHGAP9, PTPRN2, DICER1, CD3G, SLC44A1, CCR10, ITGA2B, LAT2, RAB27B, MEF2C, RTN4RL1, ECHDC2, DZIP1L, CKAP4, PTGER2, RRAS2, NEDD4L, TNFSF4, CCL5, APOBR, MBOAT2, ZNF345, ABCA1, RTN2, ADGRB1, STK32B, TFEC, FKBP10, ADGRA3, ME3, ZNF30, CCL20, B3GALT4, PPM1H, GPR84, EPB41L1, SORT1, SLCO2A1, CD74, CFAP92, FAXDC2, USP18, PPFIA3, GBX2, MYO1B, LCT, SMAD6, ZNF618, ENC1, GREB1, FKBP9, FAM124A, TSPAN32, G0S2, HAVCR2, ITGA6, STXBP6, FAM216B, FAM110B, SLC22A16, ABCA7, ZNF438, MT1M, VIPR1, EFNB1, FOXA3, PDZD7, SLCO5A1, BCL6, MMP9, LDLRAD4, CCND1, RAB11FIP4, MAL2, APBB2, F13A1, ZDHHC11, IQCE, RFESD, MAP1A, S100A9, FOSL1, CHI3L1, FSTL3, ANXA9, PRKAR2B, MDFIC, PRAME, LTB, ZNF485, TSPAN2, PDLIM1, LRFN3, MDK, OSBPL3, SLC37A2, RNF182, EPHA1, ZNF248, PCDHB11, S100A8, C3AR1, CDKL5, DEFA4, SFXN3, SLC1A5, ATP6V0D2, LRRC1, FBXO4, FGFR1, CDX2, ADTRP, GSDME, PANK2, JHY, SEMA7A, SHROOM2, AJUBA, GTF2IRD1, TNFRSF21, IL3RA, RBIS, FECH, AZU1, BANK1, PRG3, SLC27A6, PSRC1, APCDD1, RELL1, DDX31, SUSD3, CFB, NOG
